Paper: PMC13540427
Source: Rummagene, which extracts columns of genes from supplementary tables. Genes are given as human symbols even where the study used another organism, and not in the table's order.

Column: Table1.xls-Table_S7-Table_S6_Multi-sample_integrated_spatial_clustering_enrichment_results_by_MIA_analysis
Genes (183): CLEC5A STC1 CSF3R IL1A ADH1C RGS4 FCGR2A G0S2 FGR MAK TLR2 BCL2A1 CCDC3 CMTM2 FST FCGR3A SLC2A3 CD69 LY96 APOBEC3A S100A8 KCNJ15 LILRB2 PTGS2 NIBAN1 NFE2 C5AR1 HSD11B1 KCNJ8 TNFRSF11B SELE COL8A1 CXCL10 LRRK2 HCAR3 SLC2A14 NCF2 IDO1 RIPOR2 MGAM PRRX1 COL7A1 DUSP2 TAGAP RGS18 SERPINB2 MEFV TNFAIP6 CCL4 TNFRSF10C FAP THBS2 TMEM71 CD14 ADGRG3 MNDA IFI44L FCN1 LCP2 TLR1 PI15 IGFBP5 FCAR CYP26B1 CXCL8 CSGALNACT1 NR4A3 ACSL4 MMP3 P2RY13 FCGR3B TNC C11orf96 PTGFR CST7 STEAP4 GCA SELL RGS1 EREG CCN1 GPR84 INHBA ACSL1 IL1RN IL1B CXCL5 FGF2 LILRA2 SOCS3 OLR1 TFPI2 GBP5 ACOD1 SLC2A6 NLRP3 CCL2 FCER1G GLIS3 PLAU DPEP2 CCL8 ALOX5AP SERPINE1 MCEMP1 FCGR2C LRRC25 PDE4B MAST1 CHI3L1 PTX3 FPR1 WNT5A FFAR2 SRGN TLR8 SPP1 HK3 PTHLH IL33 CYP24A1 IL18RAP CXCL11 TWIST1 CCL3 NRCAM HSD11B2 CXCR2 BCL6 LILRB1 IL6 ERFE IL7R FCGR1A CXCL6 VMO1 IL13RA2 COL12A1 KLK6 SAMSN1 SLC16A4 CSF2RB MMP1 SERPINH1 KLK10 CLEC4D CLEC4E CEMIP PAPPA SPOCK1 PROK2 KRT6A VNN2 GAS1 IFIT2 LILRA6 IL11 TMEM158 LILRA3 GLT1D1 OSM TREM1 S100A12 S100A9 AOX1 BASP1 FPR2 CTHRC1 ITGA5 LILRB3 CSF3 GFPT2 MME FJX1 SLC1A3 CXCR1 FGF7 PLEK AQP9 IFIT3 HGF CCN4 IL24
